Source: Rummagene, which extracts columns of genes from supplementary tables. Genes are given as human symbols even where the study used another organism, and not in the table's order.

Genes (1949): AAMP, AARS2, AASDHPPT, AATF, ABCF1, ABI1, ABT1, ACD, ACLY, ACO2, ACOX1, ACSL3, ACSL4, ACTB, ACTG1, ACTR10, ACTR1A, ACTR3, ADAM11, ADAMTS10, ADAR, ADAT2, ADAT3, ADNP, ADRM1, ADSL, ADSS2, AFDN, AGPAT1, AHCY, AHCYL1, AHR, AIFM1, AJUBA, AK2, AK6, AKIRIN2, AKT1, AKT2, ALAD, ALAS1, ALDH18A1, ALG1, ALG12, ALG3, ALG5, ALG6, ALG8, ALG9, ALYREF, AMBRA1, AMD1, ANAPC15, ANKH, ANKHD1, ANKRD11, ANKRD17, ANKRD36B, ANKRD49, ANLN, ANXA8L1, AP1M1, AP2M1, AP2S1, APC, APEX2, ARF1, ARF4, ARF6, ARFRP1, ARGLU1, ARHGAP11A, ARHGAP29, ARHGAP45, ARHGAP5, ARHGEF7, ARID2, ARMC5, ARNT, ARPC2, ARPC3, ARPC4, ASCL1, ASF1A, ASF1B, ASH1L, ASH2L, ATAD3B, ATF7IP, ATG2A, ATG4B, ATIC, ATL2, ATM, ATP1A1, ATP1B3, ATP2B1, ATP2C1, ATP5F1A, ATP5F1B, ATP5F1C, ATP5F1D, ATP5F1E, ATP5ME, ATP5MF, ATP5MG, ATP5PB, ATP5PD, ATP5PF, ATP5PO, ATP6V0A2, ATP6V0D1, ATP6V0E1, ATP6V1C1, ATP6V1D, ATP6V1H, ATRIP, ATRN, ATRX, ATXN10, ATXN2L, AUNIP, AUP1, AXIN1, AZIN1, B3GALT6, B3GAT3, B3GNT2, B3GNT5, BAG6, BAMBI, BBS1, BCAR1, BCAS2, BCCIP, BCL10, BCL11B, BCL2, BCL2L1, BCL2L2, BCL6, BCL9L, BCS1L, BDP1, BECN1, BET1, BICDL2, BIRC2, BIRC6, BLM, BLTP2, BNIP1, BPTF, BRAF, BRAP, BRCA1, BRCA2, BRD2, BRD7, BRD9, BRIP1, BRK1, BRPF1, BTAF1, BTF3, BUD13, C17orf58, C18orf21, C19orf25, C19orf53, C1D, C1orf74, C22orf23, C3orf38, C8orf76, CAB39, CAD, CALM1, CALM2, CALML6, CALR, CAND1, CAP1, CAPRIN1, CARM1, CARNS1, CASC3, CBFB, CCAR1, CCDC107, CCDC12, CCDC142, CCDC174, CCDC22, CCDC51, CCDC77, CCDC86, CCM2, CCNB1, CCNC, CCND1, CCND2, CCND3, CCNE1, CCNK, CCNL1, CCNT1, CCNT2, CCP110, CD151, CD19, CD2BP2, CD79B, CDAN1, CDC25B, CDC26, CDC37L1, CDC40, CDC42, CDC50A, CDCA3, CDCA5, CDH2, CDIN1, CDIPT, CDK13, CDK2, CDK2AP2, CDK4, CDK6, CDK8, CDS2, CDX2, CEBPA, CEBPB, CELF1, CENPA, CENPB, CENPE, CENPF, CENPH, CENPI, CENPO, CENPP, CENPS, CENPT, CENPU, CEP120, CEP135, CEP152, CEP192, CEP295, CEP350, CEP43, CEP55, CEP97, CEPT1, CERS2, CERT1, CFAP20, CFAP410, CFDP1, CFL1, CFLAR, CHAMP1, CHCHD3, CHD1, CHD8, CHKA, CHMP3, CHMP4B, CHMP5, CHMP7, CHORDC1, CHTF8, CHUK, CIART, CIC, CIP2A, CIRSR, CIT, CITED2, CKAP2L, CKS1B, CLASRP, CLPB, CLSPN, CMIP, CMPK1, CNEP1R1, CNOT1, CNOT10, CNOT11, CNOT7, CNOT9, CNPY2, COA5, COASY, COG1, COG3, COG4, COG7, COG8, COMMD2, COMMD3, COP1, COPE, COPG1, COPS7A, COQ4, CORO1A, COX10, COX14, COX4I1, COX5B, COX6A1, COX6B1, COX6C, COX7B, CPAP, CPD, CPNE5, CPOX, CPT1A, CRB3, CREB1, CRK, CRKL, CRLS1, CRTC2, CRTC3, CSDE1, CSH2, CSNK1A1, CSNK2A1, CSTF2, CTAGE15, CTC1, CTDNEP1, CTNNA1, CTNNB1, CTNNBIP1, CTNNBL1, CTNND1, CTPS1, CTR9, CTSK, CTTN, CTU2, CUL2, CUL4B, CWC25, CWF19L2, CXXC1, CYB561A3, CYB5B, CYB5R4, CYC1, DACH1, DAP3, DARS2, DAXX, DBF4, DCLRE1B, DCPS, DCTN2, DCTN4, DDI2, DDRGK1, DDX19A, DDX20, DDX21, DDX27, DDX28, DDX31, DDX39B, DDX3X, DDX46, DDX5, DDX52, DDX59, DENND4A, DENND4C, DERL1, DERL2, DET1, DGCR8, DGKD, DHFR, DHFR2, DHODH, DHRSX, DHX16, DHX29, DHX35, DHX38, DHX9, DIAPH3, DICER1, DIDO1, DIMT1, DIP2B, DLD, DLG5, DLST, DMAC1, DMXL1, DNAAF10, DNAJA3, DNAJB11, DNAJC11, DNAJC13, DNAJC19, DNAJC21, DNAJC9, DND1, DNM1L, DNM2, DNTTIP2, DOCK5, DOCK7, DOHH, DOLPP1, DPF2, DPH5, DPH6, DPM1, DPM2, DPM3, DPP9, DPY30, DR1, DRAM2, DRAP1, DROSHA, DSCC1, DSN1, DUSP10, DUSP22, DUSP4, DYNC1LI1, DYNC1LI2, DYNLL1, DYNLT1, DYRK1A, E2F3, E4F1, EAF1, EARS2, EBF1, ECSIT, EDF1, EEFSEC, EEIG2, EFL1, EFR3A, EGFR, EGLN1, EIF1, EIF1AX, EIF2B5, EIF2S2, EIF3F, EIF3H, EIF3J, EIF4B, EIF4G1, EIF4G2, EIF5A, EIPR1, ELAC2, ELAVL1, ELL, ELMO2, ELOA, ELOC, ELOVL1, ELP2, ELP4, EMC1, EMC2, EMC3, EMC4, EMC6, EMC7, ENO1, ENY2, EP300, EPC2, EPS15L1, ERAL1, ERBB2, ERBB3, ERCC3, ERCC4, ERCC6L, ERP44, ESCO2, ESR1, ETV5, ETV6, EXO1, EXOC1, EXOC2, EXOC3, EXOC4, EXOC5, EXOC8, EXOSC1, EXOSC3, EXT1, EXT2, EXTL3, EZH2, FAAP24, FAF2, FAM117B, FAM32A, FAM50A, FANCF, FANCG, FANCI, FANCL, FANCM, FAR1, FARS2, FASN, FASTKD5, FBXL12, FBXO11, FBXO42, FBXO7, FBXW11, FCHO2, FDFT1, FDPS, FDX2, FDXR, FECH, FEN1, FERMT1, FERMT2, FGFR1, FH, FIBP, FIG4, FIP1L1, FIS1, FKBPL, FLCN, FLI1, FLII, FLT3, FLT3LG, FLVCR1, FNDC3B, FNIP1, FNTA, FOSL1, FOSL2, FOXA1, FOXA2, FOXC2, FOXF1, FOXK1, FPGS, FSAF1, FTSJ3, FUBP1, FURIN, FUS, FXN, G6PD, GAB1, GAB2, GABARAP, GABPB1, GADD45GIP1, GAK, GAL, GALE, GANAB, GAPVD1, GAR1, GART, GATA3, GATAD1, GATAD2A, GATB, GATC, GCLC, GDI2, GEMIN4, GEMIN7, GEMIN8, GET1, GET3, GET4, GFER, GFI1, GFI1B, GFM1, GFPT1, GGNBP2, GGT1, GIGYF2, GJC1, GLCE, GLE1, GLI1, GLMN, GLRX3, GLS, GMNN, GMPPB, GMPS, GNB1, GNB1L, GNB2, GNG5, GNL1, GNPNAT1, GOLGA6A, GOLT1B, GPATCH1, GPATCH8, GPI, GPR61, GPS2, GPX4, GPX8, GRB2, GRHL2, GRK2, GRSF1, GSE1, GSTM4, GSTP1, GTF2A1, GTF2F1, GTF2F2, GTF2H1, GTF2H2, GTF2H2C, GTF2H3, GTF2H5, GTF3C4, GTF3C5, GTF3C6, GTPBP10, GTPBP8, GTSE1, H1-4, H2AC13, H2AC14, H2AZ1, H2BC14, H2BC15, H3-3B, H3C11, H3C2, H4C1, HAND2, HAPLN2, HAPSTR1, HARS2, HAUS2, HAUS3, HAUS4, HAUS8, HBS1L, HCFC1R1, HDAC2, HDAC7, HEATR3, HECTD1, HEMK2, HERPUD1, HES1, HEXIM1, HGS, HHEX, HIF1AN, HIKESHI, HJV, HMBS, HMGA2, HMGCR, HMGCS1, HMGXB3, HNF1A, HNF1B, HNRNPA0, HNRNPD, HNRNPL, HNRNPM, HS2ST1, HSCB, HSD17B10, HSD17B12, HSD17B4, HSF1, HSP90B1, HSPA13, HSPA14, HSPA8, HTR7, HTRA2, HTT, HUS1, HYCC2, IARS2, ICE1, ICE2, ID2, IDH3A, IER3IP1, IGF1R, IGF2BP1, IGHMBP2, IHO1, IKBKB, IKBKG, IKZF1, IKZF3, ILK, IMPDH2, ING3, INO80B, INPP5K, INS, INTS10, INTS12, INTS2, INTS6, INTS8, IPO4, IPO5, IPO9, IPPK, IQGAP1, IREB2, IRF2, IRF2BP2, IRF4, IRF8, IRS1, IRS2, IRS4, ISCA2, ISG15, ISG20L2, ISL1, IST1, ITGA3, ITGAV, ITGB1, ITGB3, ITGB5, ITPA, ITPK1, ITSN2, IWS1, JTB, JUN, JUNB, KANSL2, KAT14, KAT6A, KATNA1, KATNB1, KBTBD2, KCMF1, KCNK5, KCTD10, KDM5C, KDM8, KDSR, KEAP1, KHDRBS1, KIDINS220, KIF15, KIF18A, KIF18B, KIF20B, KIF22, KIF2C, KLF16, KLF5, KLF6, KMT2A, KMT2C, KMT2D, KNL1, KNTC1, KPNA2, KRAS, KRT18, LAMTOR1, LAMTOR3, LAMTOR4, LARP1, LARS2, LASP1, LATS2, LCN6, LCN8, LDB1, LDLR, LDLRAP1, LEMD2, LENG1, LENG8, LIAS, LIG3, LIG4, LIMS1, LIN28B, LIN54, LIPT1, LMNA, LMO2, LPA, LPAR1, LRP8, LRPPRC, LRRC37A2, LSM5, LTN1, LTV1, LYL1, MAD2L1, MAD2L1BP, MAEA, MAFF, MAGOH, MAML1, MAN1A2, MANF, MAP2K1, MAP2K2, MAP3K7, MAPK1, MAPK14, MAPKAP1, MAPRE1, MARK2, MAST2, MAT2A, MAU2, MAX, MBD2, MBD3, MBD6, MBNL1, MBTD1, MBTPS1, MBTPS2, MCL1, MCM10, MCMBP, MCPH1, MCRS1, MCTS1, MDC1, MDM2, MDM4, MECOM, MECR, MED1, MED10, MED12, MED13, MED13L, MED14, MED15, MED16, MED18, MED19, MED20, MED21, MED23, MED24, MED25, MED27, MED28, MED31, MED7, MED9, MEF2B, MEF2C, MEF2D, MEN1, MEPCE, MET, METAP1, METAP2, METTL1, METTL14, METTL17, METTL23, METTL3, MFN2, MGAT2, MGRN1, MIB1, MICOS10, MIMS1, MIOS, MIPEP, MIS12, MITF, MKLN1, MLLT1, MLST8, MMGT1, MNT, MOB4, MON2, MPDU1, MPHOSPH8, MPI, MPPE1, MPRIP, MRE11, MRM2, MRM3, MRPL12, MRPL13, MRPL14, MRPL15, MRPL16, MRPL17, MRPL18, MRPL20, MRPL23, MRPL24, MRPL28, MRPL3, MRPL30, MRPL32, MRPL33, MRPL34, MRPL37, MRPL38, MRPL39, MRPL4, MRPL40, MRPL44, MRPL47, MRPL48, MRPL49, MRPL51, MRPL52, MRPL53, MRPL54, MRPL55, MRPL57, MRPL58, MRPL9, MRPS10, MRPS11, MRPS12, MRPS14, MRPS17, MRPS18B, MRPS18C, MRPS2, MRPS23, MRPS24, MRPS25, MRPS27, MRPS28, MRPS30, MRPS31, MRPS35, MRPS5, MRPS6, MRPS7, MSI2, MSL1, MSL3, MSN, MSTO1, MTA2, MTERF3, MTERF4, MTF1, MTFMT, MTG1, MTG2, MTHFD1, MTMR6, MTMR9, MTPAP, MTSS1, MTX2, MVD, MVK, MYB, MYBBP1A, MYBL2, MYBPC3, MYCN, MYEOV, MYH9, MYL12A, MYO10, MYO1H, MYO9B, MYOD1, MYRF, MYT1, MZT1, MZT2A, NAA20, NAA25, NAA35, NAA40, NABP2, NAF1, NAMPT, NAPA, NAPG, NARS2, NAV2, NBAS, NBEAL1, NBN, NCAPD3, NCAPG2, NCAPH2, NCDN, NCKAP1, NCKAP1L, NCLN, NCOA4, NCOA5, NCOA6, NDC1, NDE1, NDUFA1, NDUFA10, NDUFA11, NDUFA2, NDUFA3, NDUFA6, NDUFA8, NDUFAB1, NDUFAF1, NDUFAF3, NDUFAF4, NDUFAF5, NDUFB10, NDUFB11, NDUFB2, NDUFB3, NDUFB4, NDUFB5, NDUFB6, NDUFB7, NDUFB8, NDUFB9, NDUFC1, NDUFC2, NDUFS1, NDUFS2, NDUFS5, NDUFS8, NDUFV1, NDUFV2, NEDD9, NEK1, NELFA, NEUROD1, NF2, NFE2L2, NFIB, NFKB1, NFKB2, NGDN, NGLY1, NHLRC2, NIBAN2, NIPBL, NKAPD1, NME6, NMNAT1, NMT1, NOC2L, NOL7, NOL8, NOLC1, NOM1, NONO, NOP9, NOPCHAP1, NOSIP, NPAS4, NPAT, NPC1, NPM1, NPRL2, NR2C2AP, NRBP1, NRDC, NRP2, NSFL1C, NSL1, NSMCE1, NSMCE2, NSMCE3, NSMCE4A, NSRP1, NSUN4, NSUN5, NUBP1, NUCLEOLIN, NUDCD3, NUDT8, NUMA1, NUP107, NUP153, NUP155, NUP160, NUP42, NUP50, NUP58, NXT1, OGA, OGDH, OR2T2, OR2T33, OR4M2, OR5AU1, ORC1, ORC2, ORC4, ORC5, OS9, OSBP, OSBPL9, OST4, OSTC, OXSM, OXSR1, P2RX2, P2RY6, PABIR1, PABPC1, PACS1, PAICS, PAK2, PAK4, PANK3, PAPOLA, PAPSS1, PAQR4, PARD3, PARD6B, PARN, PAX3, PAX5, PAX8, PBRM1, PC, PCGF3, PCM1, PCNT, PCNX3, PCYT1A, PDCD5, PDCD6, PDCD6IP, PDCL, PDCL3, PDE12, PDE4DIP, PDGFRA, PDGFRB, PDS5A, PDS5B, PDXK, PEA15, PEDS1, PELO, PET117, PEX10, PEX12, PEX13, PEX19, PEX26, PEX6, PFAS, PFDN1, PFDN4, PFN1, PGAM1, PGCKA1, PGD, PGM3, PHACTR4, PHF2, PHF23, PHIP, PHOX2A, PI4KB, PIAS4, PICALM, PIGH, PIGW, PIK3C3, PIK3CA, PIK3CB, PIK3CD, PIK3R1, PIK3R2, PILRA, PIM2, PINX1, PITRM1, PKD1, PKM, PKMYT1, PKN2, PKNOX1, PMM2, PMVK, PNKP, PNPT1, POLD4, POLE4, POLR1E, POLR1G, POLR1H, POLR3D, POLRMT, POMP, POP1, POP4, POP7, POT1, POU2AF1, PPA1, PPA2, PPARG, PPAT, PPCDC, PPCS, PPIAL4A, PPIE, PPIH, PPIL1, PPIL2, PPIP5K2, PPM1D, PPM1G, PPM1J, PPP1CA, PPP1CB, PPP1CC, PPP1R12A, PPP1R15B, PPP1R7, PPP2CA, PPP2R1A, PPP2R2A, PPP2R3C, PPP2R5C, PPP4R2, PPP6C, PPP6R3, PQBP1, PRAMEF20, PRDM1, PRDM10, PRDX1, PRELID3B, PREX1, PRKAR1A, PRKCI, PRKRA, PRKRIP1, PRORP, PRP4K, PRPF18, PRPF39, PRPS1, PRR12, PRRC2C, PRUNE1, PSMB1, PSMB5, PSMB7, PSMC1, PSMC4, PSME3, PSMG1, PSMG2, PSTK, PTAR1, PTBP1, PTCD1, PTCD3, PTDSS1, PTGES3, PTK2, PTMA, PTP4A1, PTP4A2, PTPA, PTPMT1, PTPN1, PTPN11, PTPN23, PWP1, PXN, PYM1, PYROXD1, QKI, QRICH1, QRSL1, RAB10, RAB13, RAB1A, RAB21, RAB35, RAB6A, RAB7A, RABGEF1, RABIF, RAC1, RAD1, RAD23B, RAD50, RAD51, RAD51B, RAD9A, RAF1, RANBP3, RANBP9, RAPGEF1, RAPGEF6, RAPGEFL1, RAPH1, RARG, RARS2, RASGRP2, RB1CC1, RBBP7, RBBP8, RBFA, RBFOX2, RBIS, RBM10, RBM15, RBM18, RBM27, RBM33, RBM34, RBM38, RBM4, RBM42, RBM47, RBM4B, RBM5, RBMX, RBPJ, RBSN, RBX1, RC3H1, RCL1, RCOR1, RDM1, RELA, RELB, RER1, REST, REV3L, REXO1, REXO2, RFC1, RFC4, RFK, RGP1, RHEB, RHOA, RHOC, RHOQ, RHPN1, RIC1, RIC8A, RICTOR, RIMBP3, RING1, RINT1, RMI1, RMI2, RMND1, RMND5A, RNASEH2A, RNASEH2B, RNASEH2C, RNF139, RNF146, RNF168, RNF20, RNF25, RNF4, RNF8, ROCK1, RPAP3, RPF1, RPIA, RPL22, RPL22L1, RPL28, RPL30, RPL35A, RPL36A, RPL36AL, RPL39, RPN2, RPP25L, RPP38, RPRD1B, RPRD2, RPS19BP1, RPS21, RPS5, RPS6KA1, RPS6KA3, RPUSD4, RRAGA, RRAGC, RREB1, RRP1, RRP7A, RRP9, RSU1, RTEL1, RTF2, RTL8B, RTRAF, RTTN, RUNX1, RXRA, S100A2, SACK1H, SAFB, SAMD4B, SAMM50, SAR1A, SARS2, SATB2, SBNO2, SCAF8, SCAP, SCD, SCNM1, SCO1, SCO2, SDAD1, SDC1, SDHA, SDHB, SDHC, SEC16A, SEC23B, SEC23IP, SEC61B, SEC61G, SEC62, SEC63, SECISBP2, SEPHS2, SEPSECS, SETD1A, SETD1B, SETD5, SETDB1, SF3B6, SFSWAP, SGCA, SGF29, SGO1, SGO2, SH3GL1, SHOC2, SIN3A, SINHCAF, SIPA1, SIVA1, SKA1, SKA3, SKIC2, SKIC3, SKP2, SLBP, SLC16A1, SLC16A3, SLC19A1, SLC20A1, SLC25A1, SLC25A19, SLC25A26, SLC25A28, SLC25A3, SLC25A37, SLC25A46, SLC2A1, SLC30A9, SLC33A1, SLC35A3, SLC35B1, SLC35B2, SLC39A1, SLC3A2, SLC4A7, SLC5A3, SLC7A1, SLC7A5, SLF1, SLTM, SMAD7, SMARCA2, SMARCA4, SMARCA5, SMARCAL1, SMARCB1, SMARCD1, SMARCD2, SMARCE1, SMC5, SMC6, SMCHD1, SMG7, SMPD4, SNAI2, SNAP23, SNRNP40, SNRNP48, SNRPA, SNRPB2, SNUPN, SNX17, SOCS3, SOD2, SOS1, SOX10, SOX2, SOX5, SOX9, SP1, SPATA31A6, SPDEF, SPI1, SPICE1, SPINT2, SPRR2G, SPRTN, SPTLC2, SPTSSA, SQLE, SQSTM1, SRC, SRCAP, SRD5A3, SREBF1, SREK1, SRF, SRFBP1, SRM, SRP19, SRP9, SRPK1, SRPRA, SRPRB, SRRM2, SRRT, SRSF4, SSB, SSH2, SSR2, STAG1, STAG2, STAMBP, STAT3, STAT5B, STEAP3, STEEP1, STIL, STK11, STMN1, STN1, STRAP, STRIP1, STT3A, STT3B, STUB1, STX18, STX4, STXBP3, SUB1, SUCLA2, SUCLG1, SUCO, SUDS3, SUGP1, SUGT1, SULT2B1, SUMO2, SUPT20H, SUPT3H, SUPT4H1, SUPT7L, SURF4, SURF6, SYK, SYT12, SYVN1, TACC3, TADA1, TADA2B, TAF1, TAF10, TAF1A, TAF1B, TAF1D, TAF2, TAF3, TAF4, TAF5L, TAF6L, TAF8, TAF9B, TAPT1, TASOR2, TBC1D10B, TBCA, TBCE, TBL1XR1, TBP, TBX10, TBX2, TBX3, TCF12, TCF3, TCF7L2, TCOF1, TDP2, TEAD1, TEAD3, TECR, TEDC1, TEDC2, TEN1, TERF1, TESMIN, TEX10, TFAP2A, TFAP2B, TFAP2C, TFAP4, TFB2M, TFDP1, TFIP11, TFRC, TGFBRAP1, TGIF1, TGS1, THAP1, THAP11, THAP12, THAP3, THG1L, THOC5, THOC6, TIAL1, TIMM17A, TIMM22, TIMM23, TIMM29, TIMM9, TIMMDC1, TIPARP, TIPIN, TKT, TLK2, TLN1, TM2D2, TM9SF3, TMED10, TMED2, TMEM147, TMEM161B, TMEM165, TMEM167A, TMEM242, TMEM278, TMEM41B, TMEM52, TMEM82, TMX2, TNFAIP3, TNFRSF12A, TNPO1, TNRC18, TNS3, TOE1, TOMM70, TOP1, TOP1MT, TOPBP1, TP53, TP53BP1, TP53BP2, TP53RK, TP63, TPI1, TPK1, TPRKB, TRA2B, TRABD, TRAF2, TRAF7, TRAPPC13, TRAPPC2L, TRIM33, TRIM37, TRIO, TRIP13, TRIR, TRIT1, TRMT10C, TRMT5, TRMT6, TRMT61A, TRNAU1AP, TRPM7, TRPS1, TSC1, TSC2, TSEN2, TSEN34, TSG101, TSLIG1, TSLIG2, TSLIG3B, TSPAN31, TSR3, TTC4, TTC7A, TTF1, TTF2, TTI2, TTK, TUBA1B, TUBA1C, TUBB2A, TUBB4B, TUBD1, TUBE1, TUBGCP6, TWNK, TXNDC17, TXNRD1, TYMS, UAP1, UBA5, UBA52, UBA6, UBALD1, UBALD2, UBAP1, UBC, UBE2C, UBE2D3, UBE2G2, UBE2H, UBE2J1, UBE2K, UBE2L3, UBE2N, UBE2O, UBE2Q1, UBE2S, UBE2T, UBE2Z, UBE3A, UBIAD1, UBQLN1, UBR4, UFC1, UFL1, UFM1, UFSP2, UGCG, UMPS, UNC50, UPK1A, UQCR10, UQCRB, UQCRC1, UQCRC2, UQCRFS1, URB2, UROD, UROS, USE1, USP1, USP14, USP37, USP38, USP39, USP7, USP8, USP9X, UTP11, UTP14A, UTP18, UTP23, UTP25, UVRAG, UXS1, VAC14, VAPA, VARS2, VBP1, VCF2, VCL, VCPIP1, VDAC1, VEZT, VHL, VIRMA, VMA21, VMA22, VMP1, VPS16, VPS18, VPS26A, VPS33A, VPS36, VPS37A, VPS39, VPS45, VPS4A, VPS4B, VPS50, VPS52, VPS53, VPS54, VPS8, VRK1, WAC, WAPL, WARS2, WASF2, WASHC3, WASHC4, WASHC5, WASL, WDR1, WDR24, WDR25, WDR26, WDR33, WDR4, WDR44, WDR46, WDR48, WDR59, WDR62, WDR7, WDR70, WDR73, WDR83, WDR89, WNK1, WRN, WSB1, WSB2, WTAP, WWTR1, XPO4, XPR1, XRCC2, XRCC4, XRN1, XYLT2, YAP1, YBX1, YEATS2, YIF1A, YIPF5, YIPF6, YJU2B, YME1L1, YPEL5, YTHDC1, YTHDF2, YY1, ZBTB17, ZBTB18, ZBTB35, ZBTB7A, ZBTB7B, ZC3H13, ZC3H18, ZC3H7A, ZCCHC9, ZCRB1, ZEB1, ZEB2, ZER1, ZFAND5, ZFAT, ZFP36L1, ZFP36L2, ZFPM1, ZFR, ZFX, ZMIZ1, ZMYND8, ZNF217, ZNF236, ZNF318, ZNF335, ZNF407, ZNF511, ZNF559, ZNF574, ZNF593, ZNF622, ZNF674, ZNF687, ZNF728, ZNF74, ZNF789, ZNF793, ZNFX1, ZNG1E, ZNHIT1, ZNHIT3, ZNHIT6, ZW10, ZWILCH, ZWINT
Column: 43018_2024_789_MOESM7_ESM.xlsx-Fig2B-Model

Genes (1956): AAMP, AARS2, AASDHPPT, AATF, ABCF1, ABI1, ABT1, ACD, ACLY, ACO2, ACOX1, ACSL3, ACSL4, ACTB, ACTG1, ACTR10, ACTR1A, ACTR3, ADAM11, ADAMTS10, ADAR, ADAT2, ADAT3, ADNP, ADRM1, ADSL, ADSS2, AFDN, AGPAT1, AHCY, AHCYL1, AHR, AIFM1, AJUBA, AK2, AK6, AKIRIN2, AKT1, AKT2, ALAD, ALAS1, ALDH18A1, ALG1, ALG12, ALG3, ALG5, ALG6, ALG8, ALG9, ALYREF, AMBRA1, AMD1, ANAPC15, ANKH, ANKHD1, ANKRD11, ANKRD17, ANKRD36B, ANKRD49, ANLN, ANXA8L1, AP1M1, AP2M1, AP2S1, APC, APEX2, ARF1, ARF4, ARF6, ARFRP1, ARGLU1, ARHGAP11A, ARHGAP29, ARHGAP45, ARHGAP5, ARHGEF7, ARID2, ARMC5, ARNT, ARPC2, ARPC3, ARPC4, ASCL1, ASF1A, ASF1B, ASH1L, ASH2L, ATAD3B, ATF7IP, ATG2A, ATG4B, ATIC, ATL2, ATM, ATP1A1, ATP1B3, ATP2B1, ATP2C1, ATP5F1A, ATP5F1B, ATP5F1C, ATP5F1D, ATP5F1E, ATP5ME, ATP5MF, ATP5MG, ATP5PB, ATP5PD, ATP5PF, ATP5PO, ATP6V0A2, ATP6V0D1, ATP6V0E1, ATP6V1C1, ATP6V1D, ATP6V1H, ATRIP, ATRN, ATRX, ATXN10, ATXN2L, AUNIP, AUP1, AXIN1, AZIN1, B3GALT6, B3GAT3, B3GNT2, B3GNT5, BAG6, BAMBI, BBS1, BCAR1, BCAS2, BCCIP, BCL10, BCL11B, BCL2, BCL2L1, BCL2L2, BCL6, BCL9L, BCS1L, BDP1, BECN1, BET1, BICDL2, BIRC2, BIRC6, BLM, BLTP2, BNIP1, BPTF, BRAF, BRAP, BRAT1, BRCA1, BRCA2, BRD2, BRD7, BRD9, BRIP1, BRK1, BRPF1, BTAF1, BTF3, BUD13, C17orf58, C18orf21, C19orf25, C19orf53, C1D, C1orf74, C22orf23, C3orf38, C8orf76, CAB39, CAD, CALM1, CALM2, CALML6, CALR, CAND1, CAP1, CAPRIN1, CARM1, CARNS1, CASC3, CBFB, CCAR1, CCDC107, CCDC12, CCDC142, CCDC174, CCDC22, CCDC51, CCDC6, CCDC77, CCDC86, CCM2, CCNB1, CCNC, CCND1, CCND3, CCNE1, CCNK, CCNL1, CCNT1, CCNT2, CCP110, CD151, CD19, CD2BP2, CD79B, CDAN1, CDC25B, CDC26, CDC37L1, CDC40, CDC42, CDC50A, CDCA3, CDCA5, CDH2, CDIN1, CDIPT, CDK13, CDK2, CDK2AP2, CDK4, CDK6, CDK8, CDS2, CDX2, CEBPA, CEBPB, CELF1, CENPA, CENPB, CENPE, CENPF, CENPH, CENPI, CENPO, CENPP, CENPS, CENPT, CENPU, CEP120, CEP135, CEP152, CEP192, CEP295, CEP350, CEP43, CEP55, CEP97, CEPT1, CERS2, CERT1, CFAP20, CFAP410, CFDP1, CFL1, CFLAR, CHAMP1, CHCHD3, CHD1, CHD8, CHKA, CHMP3, CHMP4B, CHMP5, CHMP7, CHORDC1, CHTF8, CHUK, CIART, CIC, CIP2A, CIRSR, CIT, CITED2, CKAP2L, CKS1B, CLASRP, CLPB, CLSPN, CMIP, CMPK1, CNEP1R1, CNOT1, CNOT10, CNOT11, CNOT7, CNOT9, CNPY2, COA5, COASY, COG1, COG3, COG4, COG7, COG8, COMMD2, COMMD3, COMMD8, COP1, COPE, COPG1, COPS7A, COQ4, CORO1A, COX10, COX14, COX4I1, COX5B, COX6A1, COX6B1, COX6C, COX7B, CPAP, CPD, CPNE5, CPOX, CPT1A, CRB3, CREB1, CRK, CRKL, CRLS1, CRTC2, CRTC3, CSDE1, CSH2, CSNK1A1, CSNK2A1, CSTF2, CTAGE15, CTC1, CTDNEP1, CTNNA1, CTNNB1, CTNNBIP1, CTNNBL1, CTNND1, CTPS1, CTR9, CTSK, CTTN, CTU2, CUL2, CUL4B, CWC25, CWF19L2, CXXC1, CYB561A3, CYB5B, CYB5R4, CYC1, DACH1, DAP3, DARS2, DAXX, DBF4, DCLRE1B, DCPS, DCTN2, DCTN4, DDI2, DDRGK1, DDX19A, DDX20, DDX21, DDX27, DDX28, DDX31, DDX39B, DDX3X, DDX46, DDX5, DDX52, DDX59, DENND4A, DENND4C, DERL1, DERL2, DET1, DGCR8, DGKD, DHFR, DHFR2, DHODH, DHRSX, DHX16, DHX29, DHX35, DHX38, DHX9, DIAPH3, DICER1, DIDO1, DIMT1, DIP2B, DLD, DLG5, DLST, DMAC1, DMXL1, DNAAF10, DNAJA3, DNAJB11, DNAJC11, DNAJC13, DNAJC19, DNAJC21, DNAJC9, DND1, DNM1L, DNM2, DNTTIP2, DOCK5, DOCK7, DOHH, DOLPP1, DPF2, DPH5, DPH6, DPM1, DPM2, DPM3, DPP9, DPY30, DR1, DRAM2, DRAP1, DROSHA, DSCC1, DSN1, DUSP10, DUSP22, DUSP4, DYNC1LI1, DYNC1LI2, DYNLL1, DYNLT1, DYRK1A, E2F3, E4F1, EAF1, EARS2, EBF1, ECSIT, EDF1, EEFSEC, EEIG2, EFL1, EFR3A, EGFR, EGLN1, EIF1, EIF1AX, EIF2B5, EIF2S2, EIF3F, EIF3H, EIF3J, EIF4B, EIF4E2, EIF4G1, EIF4G2, EIF5A, EIPR1, ELAC2, ELAVL1, ELL, ELMO2, ELOA, ELOC, ELOVL1, ELP2, ELP4, EMC1, EMC2, EMC3, EMC4, EMC6, EMC7, ENO1, ENY2, EP300, EPC2, EPS15L1, ERAL1, ERBB2, ERBB3, ERCC3, ERCC4, ERCC6L, ERP44, ESCO2, ESR1, ETV5, ETV6, EXO1, EXOC1, EXOC2, EXOC3, EXOC4, EXOC5, EXOC8, EXOSC1, EXOSC3, EXT1, EXT2, EXTL3, EZH2, FAAP24, FAF2, FAM117B, FAM32A, FAM50A, FANCF, FANCG, FANCI, FANCL, FANCM, FAR1, FARS2, FASN, FASTKD5, FBXL12, FBXO11, FBXO42, FBXO7, FBXW11, FCHO2, FDFT1, FDPS, FDX2, FDXR, FECH, FEN1, FERMT1, FERMT2, FGFR1, FH, FIBP, FIG4, FIP1L1, FIS1, FKBPL, FLCN, FLI1, FLII, FLT3, FLT3LG, FLVCR1, FNDC3B, FNIP1, FNTA, FOSL1, FOSL2, FOXA1, FOXA2, FOXC2, FOXF1, FOXK1, FPGS, FSAF1, FTSJ3, FUBP1, FURIN, FUS, FXN, G6PD, GAB1, GAB2, GABARAP, GABPB1, GADD45GIP1, GAK, GAL, GALE, GANAB, GAPVD1, GAR1, GART, GATA3, GATAD1, GATAD2A, GATB, GATC, GCLC, GDI2, GEMIN4, GEMIN7, GEMIN8, GET1, GET3, GET4, GFER, GFI1, GFI1B, GFM1, GFPT1, GGNBP2, GGT1, GIGYF2, GJC1, GLCE, GLE1, GLI1, GLMN, GLRX3, GLS, GMNN, GMPPB, GMPS, GNB1, GNB1L, GNB2, GNG5, GNL1, GNPNAT1, GOLGA6A, GOLT1B, GPATCH1, GPATCH8, GPI, GPR61, GPS2, GPX4, GPX8, GRB2, GRHL2, GRK2, GRSF1, GSE1, GSTM4, GSTP1, GTF2A1, GTF2F1, GTF2F2, GTF2H1, GTF2H2, GTF2H2C, GTF2H3, GTF2H5, GTF3C4, GTF3C5, GTF3C6, GTPBP10, GTPBP8, GTSE1, H1-4, H2AC13, H2AC14, H2AZ1, H2BC14, H2BC15, H3-3B, H3C11, H3C2, H4C1, HAND2, HAPLN2, HAPSTR1, HARS2, HAUS2, HAUS3, HAUS4, HAUS8, HBS1L, HCFC1R1, HDAC2, HDAC7, HEATR3, HECTD1, HEMK2, HERPUD1, HES1, HEXIM1, HGS, HHEX, HIF1AN, HIKESHI, HJV, HMBS, HMGA2, HMGCR, HMGCS1, HMGXB3, HNF1A, HNF1B, HNRNPA0, HNRNPD, HNRNPL, HNRNPM, HS2ST1, HSCB, HSD17B10, HSD17B12, HSD17B4, HSF1, HSP90B1, HSPA13, HSPA14, HSPA8, HTR7, HTRA2, HTT, HUS1, HYCC2, IARS2, ICE1, ICE2, ID2, IDH3A, IER3IP1, IGF1R, IGF2BP1, IGHMBP2, IHO1, IKBKB, IKBKG, IKZF1, IKZF3, ILK, IMPDH2, ING3, INO80B, INPP5K, INS, INTS10, INTS12, INTS2, INTS6, INTS8, IPO4, IPO5, IPO9, IPPK, IQGAP1, IREB2, IRF2, IRF2BP2, IRF4, IRF8, IRS1, IRS2, IRS4, ISCA2, ISG15, ISG20L2, ISL1, IST1, ITGA3, ITGAV, ITGB1, ITGB3, ITGB5, ITPA, ITPK1, ITSN2, IWS1, JTB, JUN, JUNB, KANSL2, KAT14, KAT6A, KATNA1, KATNB1, KBTBD2, KCMF1, KCNK5, KCTD10, KDM5C, KDM8, KDSR, KEAP1, KHDRBS1, KIDINS220, KIF15, KIF18A, KIF18B, KIF20B, KIF22, KIF2C, KLF16, KLF5, KLF6, KMT2A, KMT2C, KMT2D, KNL1, KNTC1, KPNA2, KRAS, KRT18, LAMTOR1, LAMTOR3, LAMTOR4, LARP1, LARS2, LASP1, LATS2, LCMT1, LCN6, LCN8, LDB1, LDLR, LDLRAP1, LEMD2, LENG1, LENG8, LIAS, LIG3, LIG4, LIMS1, LIN28B, LIN54, LIPT1, LMNA, LMO2, LPA, LPAR1, LRP8, LRPPRC, LRRC37A2, LSM5, LTN1, LTV1, LYL1, MAD2L1, MAD2L1BP, MAEA, MAFF, MAGOH, MAML1, MAN1A2, MANF, MAP2K1, MAP2K2, MAP3K7, MAPK1, MAPK14, MAPKAP1, MAPRE1, MARCHF6, MARK2, MAST2, MAT2A, MAU2, MAX, MBD2, MBD3, MBD6, MBNL1, MBTD1, MBTPS1, MBTPS2, MCL1, MCM10, MCMBP, MCPH1, MCRS1, MCTS1, MDC1, MDM2, MDM4, MECOM, MECR, MED1, MED10, MED12, MED13, MED13L, MED14, MED15, MED16, MED18, MED19, MED20, MED21, MED23, MED24, MED25, MED27, MED28, MED31, MED7, MED9, MEF2B, MEF2C, MEF2D, MEN1, MEPCE, MET, METAP1, METAP2, METTL1, METTL14, METTL17, METTL23, METTL3, MFN2, MGAT2, MGRN1, MIB1, MICOS10, MIMS1, MIOS, MIPEP, MIS12, MITF, MKLN1, MLLT1, MLST8, MMGT1, MNT, MOB4, MON2, MPDU1, MPHOSPH8, MPI, MPPE1, MPRIP, MRE11, MRM2, MRM3, MRPL12, MRPL13, MRPL14, MRPL15, MRPL16, MRPL17, MRPL18, MRPL20, MRPL23, MRPL24, MRPL28, MRPL3, MRPL30, MRPL32, MRPL33, MRPL34, MRPL37, MRPL38, MRPL39, MRPL4, MRPL40, MRPL44, MRPL47, MRPL48, MRPL49, MRPL51, MRPL52, MRPL53, MRPL54, MRPL55, MRPL57, MRPL58, MRPL9, MRPS10, MRPS11, MRPS12, MRPS14, MRPS17, MRPS18B, MRPS18C, MRPS2, MRPS23, MRPS24, MRPS25, MRPS27, MRPS28, MRPS30, MRPS31, MRPS35, MRPS5, MRPS6, MRPS7, MSI2, MSL1, MSL3, MSN, MSTO1, MTA2, MTERF3, MTERF4, MTF1, MTFMT, MTG1, MTG2, MTHFD1, MTMR6, MTMR9, MTPAP, MTSS1, MTX2, MVD, MVK, MYB, MYBBP1A, MYBL2, MYBPC3, MYCN, MYEOV, MYH9, MYL12A, MYO10, MYO1H, MYO9B, MYOD1, MYRF, MYT1, MZT1, MZT2A, NAA20, NAA25, NAA35, NAA40, NABP2, NAF1, NAMPT, NAPA, NAPG, NARS2, NAV2, NBAS, NBEAL1, NBN, NCAPD3, NCAPG2, NCAPH2, NCDN, NCKAP1, NCKAP1L, NCLN, NCOA4, NCOA5, NCOA6, NDC1, NDE1, NDUFA1, NDUFA10, NDUFA11, NDUFA2, NDUFA3, NDUFA6, NDUFA8, NDUFAB1, NDUFAF1, NDUFAF3, NDUFAF4, NDUFAF5, NDUFB10, NDUFB11, NDUFB2, NDUFB3, NDUFB4, NDUFB5, NDUFB6, NDUFB7, NDUFB8, NDUFB9, NDUFC1, NDUFC2, NDUFS1, NDUFS2, NDUFS5, NDUFS8, NDUFV1, NDUFV2, NEDD9, NEK1, NELFA, NEUROD1, NF2, NFE2L2, NFIB, NFKB1, NFKB2, NGDN, NGLY1, NHLRC2, NIBAN2, NIPBL, NKAPD1, NME6, NMNAT1, NMT1, NOC2L, NOL7, NOL8, NOLC1, NOM1, NONO, NOP9, NOPCHAP1, NOSIP, NPAS4, NPAT, NPC1, NPM1, NPRL2, NR2C2AP, NRBP1, NRDC, NRP2, NSFL1C, NSL1, NSMCE1, NSMCE2, NSMCE3, NSMCE4A, NSRP1, NSUN4, NSUN5, NUBP1, NUCLEOLIN, NUDCD3, NUDT8, NUMA1, NUP107, NUP153, NUP155, NUP160, NUP42, NUP50, NUP58, NXT1, OGA, OGDH, OR2T2, OR2T33, OR4M2, OR5AU1, ORC1, ORC2, ORC4, ORC5, OS9, OSBP, OSBPL9, OST4, OSTC, OXSM, OXSR1, P2RX2, P2RY6, PABIR1, PABPC1, PACS1, PAICS, PAK2, PAK4, PANK3, PAPOLA, PAPSS1, PAQR4, PARD3, PARN, PAX3, PAX5, PAX8, PBRM1, PC, PCGF3, PCM1, PCNT, PCNX3, PCYT1A, PDCD5, PDCD6, PDCD6IP, PDCL, PDCL3, PDE12, PDE4DIP, PDGFRA, PDGFRB, PDS5A, PDS5B, PDXK, PEA15, PEDS1, PELO, PET117, PEX10, PEX12, PEX13, PEX19, PEX26, PEX6, PFAS, PFDN1, PFDN4, PFDN5, PGAM1, PGCKA1, PGD, PGM3, PHACTR4, PHF2, PHF23, PHIP, PHOX2A, PI4KB, PIAS4, PICALM, PIGH, PIGW, PIK3C3, PIK3CA, PIK3CB, PIK3CD, PIK3R1, PIK3R2, PILRA, PIM2, PINX1, PITRM1, PKD1, PKM, PKMYT1, PKN2, PKNOX1, PMM2, PMVK, PNKP, PNPT1, POLD4, POLE4, POLR1E, POLR1G, POLR1H, POLR3D, POLRMT, POMP, POP1, POP4, POP7, POT1, POU2AF1, PPA1, PPA2, PPARG, PPAT, PPCDC, PPCS, PPIAL4A, PPIE, PPIH, PPIL1, PPIL2, PPIP5K2, PPM1D, PPM1G, PPM1J, PPME1, PPP1CA, PPP1CB, PPP1CC, PPP1R12A, PPP1R15B, PPP1R7, PPP2CA, PPP2R1A, PPP2R2A, PPP2R3C, PPP2R5C, PPP4R2, PPP6C, PPP6R3, PQBP1, PRAMEF20, PRDM1, PRDM10, PRDX1, PRELID3B, PREX1, PRKAR1A, PRKCI, PRKRA, PRKRIP1, PRORP, PRP4K, PRPF18, PRPF39, PRPS1, PRR12, PRRC2C, PRUNE1, PSMB1, PSMB5, PSMB7, PSMC1, PSMC4, PSME3, PSMG1, PSMG2, PSTK, PTAR1, PTBP1, PTCD1, PTCD3, PTDSS1, PTGES3, PTK2, PTMA, PTP4A1, PTP4A2, PTPA, PTPMT1, PTPN1, PTPN11, PTPN23, PWP1, PXN, PYM1, PYROXD1, QKI, QRICH1, QRSL1, RAB10, RAB13, RAB1A, RAB21, RAB35, RAB6A, RAB7A, RABGEF1, RABIF, RAC1, RAD1, RAD23B, RAD50, RAD51, RAD51B, RAD9A, RAF1, RANBP3, RANBP9, RAPGEF1, RAPGEF6, RAPGEFL1, RAPH1, RARG, RARS2, RASGRP2, RB1CC1, RBBP7, RBBP8, RBFA, RBFOX2, RBIS, RBM10, RBM15, RBM18, RBM27, RBM33, RBM34, RBM38, RBM4, RBM42, RBM47, RBM4B, RBM5, RBMX, RBPJ, RBSN, RBX1, RC3H1, RCL1, RCOR1, RDM1, RELA, RELB, RER1, REST, REV3L, REXO1, REXO2, RFC1, RFC4, RFK, RGP1, RHEB, RHOA, RHOC, RHOQ, RHPN1, RIC1, RIC8A, RICTOR, RIMBP3, RING1, RINT1, RMI1, RMI2, RMND1, RMND5A, RNASEH2A, RNASEH2B, RNASEH2C, RNF139, RNF146, RNF168, RNF20, RNF25, RNF31, RNF4, RNF8, ROCK1, RPAP3, RPF1, RPIA, RPL22, RPL22L1, RPL28, RPL30, RPL35A, RPL36A, RPL36AL, RPL39, RPN2, RPP25L, RPP38, RPRD1B, RPRD2, RPS19BP1, RPS21, RPS5, RPS6KA1, RPS6KA3, RPUSD4, RRAGA, RRAGC, RREB1, RRP1, RRP7A, RRP9, RSU1, RTEL1, RTF2, RTL8B, RTRAF, RTTN, RUNX1, RXRA, S100A2, SACK1H, SAFB, SAMD4B, SAMM50, SAR1A, SARS2, SATB2, SBNO2, SCAF8, SCAP, SCD, SCNM1, SCO1, SCO2, SDAD1, SDC1, SDHA, SDHB, SDHC, SEC16A, SEC23B, SEC23IP, SEC61B, SEC61G, SEC62, SEC63, SECISBP2, SEPHS2, SEPSECS, SETD1A, SETD1B, SETD5, SETDB1, SF3B6, SFSWAP, SGCA, SGF29, SGO1, SGO2, SH3GL1, SHOC2, SIN3A, SINHCAF, SIPA1, SIVA1, SKA1, SKA3, SKIC2, SKIC3, SKP2, SLBP, SLC16A1, SLC16A3, SLC19A1, SLC20A1, SLC25A1, SLC25A19, SLC25A26, SLC25A28, SLC25A3, SLC25A37, SLC25A46, SLC2A1, SLC30A9, SLC33A1, SLC35A3, SLC35B1, SLC35B2, SLC38A2, SLC39A1, SLC3A2, SLC4A7, SLC5A3, SLC7A1, SLC7A5, SLF1, SLTM, SMAD7, SMARCA2, SMARCA4, SMARCA5, SMARCAL1, SMARCB1, SMARCD1, SMARCD2, SMARCE1, SMC5, SMC6, SMCHD1, SMG7, SMPD4, SNAI2, SNAP23, SNRNP40, SNRNP48, SNRPA, SNRPB2, SNUPN, SNX17, SOCS3, SOD2, SOS1, SOX10, SOX2, SOX5, SOX9, SP1, SPATA31A6, SPDEF, SPI1, SPICE1, SPINT2, SPRR2G, SPRTN, SPTLC2, SPTSSA, SQLE, SQSTM1, SRC, SRCAP, SRD5A3, SREBF1, SREK1, SRF, SRFBP1, SRM, SRP19, SRP9, SRPK1, SRPRA, SRPRB, SRRM2, SRRT, SRSF4, SSB, SSH2, SSR2, STAG1, STAG2, STAMBP, STAT3, STAT5B, STEAP3, STEEP1, STIL, STK11, STMN1, STN1, STRAP, STRIP1, STT3A, STT3B, STUB1, STX18, STX4, STXBP3, SUB1, SUCLA2, SUCLG1, SUCO, SUDS3, SUGP1, SUGT1, SULT2B1, SUMO2, SUPT20H, SUPT3H, SUPT4H1, SUPT7L, SURF4, SURF6, SYK, SYT12, SYVN1, TACC3, TADA1, TADA2B, TAF1, TAF10, TAF1A, TAF1B, TAF1D, TAF2, TAF3, TAF4, TAF5L, TAF6L, TAF8, TAF9B, TAPT1, TASOR2, TBC1D10B, TBCA, TBCE, TBL1XR1, TBP, TBX10, TBX2, TBX3, TCF12, TCF3, TCF7L2, TCOF1, TDP2, TEAD1, TEAD3, TECR, TEDC1, TEDC2, TEN1, TERF1, TESMIN, TEX10, TFAP2A, TFAP2B, TFAP2C, TFAP4, TFB2M, TFDP1, TFIP11, TFRC, TGFBRAP1, TGIF1, TGS1, THAP1, THAP11, THAP12, THAP3, THG1L, THOC5, THOC6, TIAL1, TIMM17A, TIMM22, TIMM23, TIMM29, TIMM9, TIMMDC1, TIPARP, TIPIN, TKT, TLK2, TLN1, TM2D2, TM9SF3, TMED10, TMED2, TMEM147, TMEM161B, TMEM165, TMEM167A, TMEM242, TMEM278, TMEM41B, TMEM52, TMEM82, TMX2, TNFAIP3, TNFRSF12A, TNPO1, TNRC18, TNS3, TOE1, TOMM70, TOP1, TOP1MT, TOPBP1, TP53, TP53BP1, TP53BP2, TP53RK, TP63, TPI1, TPK1, TPRKB, TRA2B, TRABD, TRAF2, TRAF7, TRAPPC13, TRAPPC2L, TRIM33, TRIM37, TRIO, TRIP13, TRIR, TRIT1, TRMT10C, TRMT5, TRMT6, TRMT61A, TRNAU1AP, TRPM7, TRPS1, TSC1, TSC2, TSEN2, TSEN34, TSG101, TSLIG1, TSLIG2, TSLIG3B, TSPAN31, TSR3, TTC4, TTC7A, TTF1, TTF2, TTI2, TTK, TUBA1B, TUBA1C, TUBB2A, TUBB4B, TUBD1, TUBE1, TUBGCP6, TWNK, TXNDC17, TXNRD1, TYMS, UAP1, UBA5, UBA52, UBA6, UBALD1, UBALD2, UBAP1, UBC, UBE2C, UBE2D3, UBE2G2, UBE2H, UBE2J1, UBE2K, UBE2L3, UBE2N, UBE2O, UBE2Q1, UBE2S, UBE2T, UBE2Z, UBE3A, UBIAD1, UBQLN1, UBR4, UFC1, UFL1, UFM1, UFSP2, UGCG, UMPS, UNC50, UPK1A, UQCR10, UQCRB, UQCRC1, UQCRC2, UQCRFS1, URB2, UROD, UROS, USE1, USP1, USP14, USP37, USP38, USP39, USP7, USP8, USP9X, UTP11, UTP14A, UTP18, UTP23, UTP25, UVRAG, UXS1, VAC14, VAPA, VARS2, VBP1, VCF2, VCL, VCPIP1, VDAC1, VEZT, VHL, VIRMA, VMA21, VMA22, VMP1, VPS16, VPS18, VPS26A, VPS33A, VPS36, VPS37A, VPS39, VPS45, VPS4A, VPS4B, VPS50, VPS52, VPS53, VPS54, VPS8, VRK1, WAC, WAPL, WARS2, WASF2, WASHC3, WASHC4, WASHC5, WASL, WDR1, WDR24, WDR25, WDR26, WDR33, WDR4, WDR44, WDR46, WDR48, WDR59, WDR62, WDR7, WDR70, WDR73, WDR83, WDR89, WNK1, WRN, WSB1, WSB2, WTAP, WWTR1, XPO4, XPR1, XRCC2, XRCC4, XRN1, XYLT2, YAP1, YBX1, YEATS2, YIF1A, YIPF5, YIPF6, YJU2B, YME1L1, YPEL5, YTHDC1, YTHDF2, YY1, ZBTB17, ZBTB18, ZBTB35, ZBTB7A, ZBTB7B, ZC3H13, ZC3H18, ZC3H7A, ZCCHC9, ZCRB1, ZEB1, ZEB2, ZER1, ZFAND5, ZFAT, ZFP36L1, ZFP36L2, ZFPM1, ZFR, ZFX, ZMIZ1, ZMYND8, ZNF217, ZNF236, ZNF318, ZNF335, ZNF407, ZNF511, ZNF559, ZNF574, ZNF593, ZNF622, ZNF674, ZNF687, ZNF728, ZNF74, ZNF789, ZNF793, ZNFX1, ZNG1E, ZNHIT1, ZNHIT3, ZNHIT6, ZW10, ZWILCH, ZWINT
Column: 43018_2024_789_MOESM7_ESM.xlsx-Fig2J-Gene; 43018_2024_789_MOESM7_ESM.xlsx-Fig2K-Gene

Paper: PMC11358024 (part 4 of 5)
